Gene lists read by software from the paper's tables and supplementary files (Rummagene). Names were converted to human gene symbols, whatever the organism studied; row order is not kept.

Genes (42): AKT3 APP ATG16L1 BCL2 BCL2L11 BDNF BMI1 BRCA1 CADM1 CCND1 CCND2 CCNE1 CDK6 CDKN1A CHEK1 CHUK E2F1 HGF HIF1A HMGA2 IFNG IGF1R MYB PTEN PTGS2 PURA RB1 RBL1 RBL2 RECK RUNX1 RUNX3 SMAD4 SMAD7 SOX5 STAT3 TCEAL1 TP53 VEGFA WEE1 WNT3A YAP1
Column: fgene-15-1320161.nxml-TABLE_3-Gene

Paper: PMC10854011
